Paper: PMC2824683
Gene lists read by software from the paper's tables and supplementary files (Rummagene). Names were converted to human gene symbols, whatever the organism studied; row order is not kept.

Column: v1.xml-Table_I-Unnamed_1; v1.xml-Table_II-Unnamed_1
Genes (42): CCL13 CCL18 CXCL14 CXCL12 CCL25 CXCL3 CCL4 CCL1 CXCL11 CXCL9 CXCL13 CX3CL1 CCL16 XCL2 CCL11 CCL14 CCL5 CXCL16 XCL1 CCL26 CCL17 CCL23 CXCL6 CCL7 CCL20 CCL15 CCL22 CCL24 CCL2 CXCL1 CXCL5 CCL27 CCL21 CCL28 CXCL8 CCL19 CXCL10 CCL8 CXCL2 PF4 PPBP CCL3

Column: v1.xml-Table_I-Unnamed_2; v1.xml-Table_II-Unnamed_2
Genes (25): CXCL13 CCL28 CXCL5 CCL8 CCL27 CXCL3 CCL1 CCL13 CCL17 CXCL14 CCL14 CCL23 PPBP PF4 CCL25 CCL2 CCL16 CXCL9 CXCL2 CXCL11 CCL20 CCL7 CCL5 CXCL16 CXCL10

Column: v1.xml-Table_III-Unnamed_0
Genes (8): CCL1 CCL4 CCL7 CXCL8 CCL18 CCL3 CXCL3 CCL2
